Paper: PMC4099298
Gene lists read by software from the paper's tables and supplementary files (Rummagene). Names were converted to human gene symbols, whatever the organism studied; row order is not kept.

Column: v1.xml-Table_1-HLH_Subtype
Genes (5): FHL1, FHL2, FHL3, FHL5, STX11

Column: v1.xml-Table_2-Geneticdefect
Genes (5): AP3B1, IL2RG, ITK, LYST, RAB27A
